Paper: PMC3395646
Gene lists read by software from the paper's tables and supplementary files (Rummagene). Names were converted to human gene symbols, whatever the organism studied; row order is not kept.

Column: pone.0040713.s001.docx-0-Unnamed_0
Caption: only relayed a low proportion of LC >0 positions (mean ± SD = 9.5±7.3%) (**Table S1**)  Summary of transmitter performances. (DOCX)  Click here for additional data file
Genes (5): F5, ATP5PF, F7, F3, F2
